Paper: PMC11949061
Source: Rummagene, which extracts columns of genes from supplementary tables. Genes are given as human symbols even where the study used another organism, and not in the table's order.

Column: jciinsight-10-179771-s169.pdf-0-Marker
Genes (13): CD4, FAS, CD14, CXCR3, CXCR5, CD69, TNFRSF9, TNFRSF4, CCR7, CD8A, CCR6, CD38, CD40LG
